Paper: PMC9259853
Source: Rummagene, which extracts columns of genes from supplementary tables. Genes are given as human symbols even where the study used another organism, and not in the table's order.

Column: Table1.DOCX-0-overlapping_genes
Caption: Click here for additional data file
Genes (18): ZPBP2 NR4A2 PLEKHA2 BDNF NMS SFRP2 FLI1 CD3G GRB7 DCC LTA SP140 IL32 PPT2 SLC39A7 IL5 ISL1 TNFAIP8

Column: Table1.DOCX-1-overlapping_genes
Caption: Click here for additional data file
Genes (13): B2M DGKA LY6G5C RNF39 MYL12A SQLE PCNT ZSCAN25 CD247 CTSZ NCOA4 RCAN3 RPA1
